Gene lists read by software from the paper's tables and supplementary files (Rummagene). Names were converted to human gene symbols, whatever the organism studied; row order is not kept.

Genes (10): F7, F9, ATP5PF, F11, F12, F2, F8, F3, F5, F10
Column: molecules-24-00146.nxml--Batch
Caption: The particle size, PDI and zeta potential of the different formulations were shown in **Table 1**  Compositions and characteristics of polymeric nanoparticles (PNPs). (n = 3)F1F2F3F4F5F6F7F8F9F10F11F12

Paper: PMC6337373
